Paper: PMC13748946
Gene lists read by software from the paper's tables and supplementary files (Rummagene). Names were converted to human gene symbols, whatever the organism studied; row order is not kept.

Column: v1.xml-TABLE_2-C
Genes (6): C2 C3 C4A C5 C6 C7

Column: v1.xml-TABLE_3-Guinea_pig_GP
Genes (6): CD36 GP2 GP5 GP6 GP9 GTPBP1
